Source: Rummagene, which extracts columns of genes from supplementary tables. Genes are given as human symbols even where the study used another organism, and not in the table's order.

Genes (1166): JMY, WBP11, ZC3HAV1, HBA1, CTSS, RPS4X, FYTTD1, MCUB, CPNE5, SUSD3, GANC, PRDX1, RPL7, CIAO2A, ABHD17A, SRP9, TNIP2, DBP, LIMD1, DMAC1, GAK, MT-ND6, SP100, HSH2D, TNRC6B, PCIF1, C16orf54, SPOCK2, ARID4B, NCF4, LRRFIP1, IFI44L, SNX10, ARHGAP24, NDUFA2, MYL12A, NUP58, ZNF326, STK38, SLC3A2, CSK, CNOT1, DENND3, OXR1, HAPSTR1, LILRB1, DRAM2, PLEKHM2, CCDC93, OAS1, BTN2A2, SNX17, PYCARD, RBM38, ETNK1, TMEM230, CIITA, BCAP31, KLHL24, NFKB1, EXOSC6, WDFY4, ARPC1B, VPS36, FTH1, AKR1A1, STX7, ATXN2, BZW1, ATP5MC1, PPP1R15A, PPFIBP2, TACC1, RELB, LAT2, PLPP5, CTPS1, RNF170, SNAP23, DDX3X, BTG3, RPS27, CLEC2D, IKZF1, MORF4L1, BTN3A2, TRIP11, MS4A1, LARP4B, CDK2AP2, TSTD1, GTF2I, HYCC1, CYTIP, ZC3H15, GRK5, AHNAK, RAB21, COG3, POLD4, HLA-DRB5, TPM3, RPAP3, B2M, CD79B, RGS16, NIBAN3, IER5, CCT5, HNRNPH3, GRK6, ZNF439, TMT1A, DDX17, MCTS1, IFITM1, PRKACB, ETF1, MBD4, JPT1, TNFRSF13B, COMMD8, CASP1, DENND4A, COX5A, NR4A2, TTC7A, PRELID3B, OSGEP, ARHGEF2, KDM6B, ERAP2, KLF6, ACSM3, IL16, NOP53, E2F5, VPREB3, CD52, DRAP1, CHPT1, HLA-DPA1, HNRNPA2B1, SPG11, LYL1, HNRNPA0, TCF25, ICOSLG, ZCCHC10, PXK, BANK1, ITGA4, GDI2, ZNF652, MOB3A, STK17A, CYBB, TWF2, SNX9, UBR4, IL27RA, NUB1, SNX1, MRPL18, PPP1CA, NFKBIA, GRK3, ELF1, GTPBP4, ICAM2, BIN2, GSTK1, SYNGR2, FBRS, AIP, BCL2, CAPN1, PIK3CA, FMNL1, TOMM7, WAS, UPF3A, CALR, SMAD7, CD1C, SMDT1, IFNGR1, ILF3, FXYD5, GAPT, PABPC4, PDLIM1, IFI44, TRA2A, LRP10, ISCA1, DCP1A, PWWP2B, RBM39, PSMA7, IFIH1, RBCK1, HLA-DQA2, MEAF6, C1orf162, MRPS6, CCT7, ARRDC2, SP140, ARL6IP5, PDE4B, CCR7, RLF, FCRL5, SNX18, CARD16, ADGRE5, ISG15, PIN4, EMP3, HERC5, CYB5A, ATP5MC2, UQCR10, PMAIP1, PPP1R14A, CD47, TRAF5, DUSP4, TRMT112, QRSL1, TNFAIP8, TRANK1, MAP3K2, ANKRD11, SLAMF6, IZUMO4, PSME2, PRCP, SPPL2A, CSRNP1, GMFG, MAT2B, BUD23, PHB1, CCNL1, RPL30, SYTL1, MAP3K1, GNA13, R3HDM2, DCLRE1C, C1QBP, IRF2, PDE7A, SMCHD1, SNX2, APOBEC3C, RNMT, TUBA1B, TMEM123, ZNF451, RNF213, ARPC5, INPP5A, TCOF1, SMAP2, SLCO4A1, MX1, ZDHHC21, NUDT22, BIRC3, PTPRC, HVCN1, ARHGAP30, TKT, CREBZF, ALOX5, PTMA, CARD8, MYO1C, S100A11, BICD2, DAD1, RBBP6, MBNL1, SLC35E3, ATP5MK, LEPROTL1, HLA-DOA, ZEB2, LAPTM5, ACADM, ARPC4, CCDC32, NFATC3, POLR2L, RAC2, TLR10, MARCKSL1, AMD1, BCL2L11, ENTPD1, LAMTOR4, SYNE1, WASHC4, CELF2, TM7SF3, MMD, EPSTI1, RPS27A, RPGR, YWHAB, CCT3, PELI1, HNRNPF, NEDD9, TAMALIN, SYK, FCRL3, IDS, DOCK2, ATP5PF, PLD4, PPP1R14B, ZNF331, MARCHF1, CD72, GNA12, TIA1, SQSTM1, PCMTD1, TRIM38, MED23, SNX22, CORO1A, DUSP5, EZH2, MED11, MITD1, KLF3, USP12, VPS13C, CAPZB, SOS2, TLE4, CREB1, PIM3, GPSM3, SPPL2B, ARHGAP9, TNFAIP3, DOP1B, DDX60, PRKDC, MARCHF9, KRT10, NFKBIE, NCOR1, FKBP1A, AIDA, CCR6, MRPL51, UBC, INO80D, INTS6, IRF3, LYN, TRA2B, RPL38, PHF6, CSNK2B, H3-3A, SNRPN, HP1BP3, RWDD1, CD69, BTK, DDIT4, UBALD2, KMO, MED13, COMMD2, SP110, ATP5IF1, ANXA6, BTF3, PCBP1, IFIT2, SMAD2, SRRM2, CD38, WASF2, CD164, PSMC5, TCFL5, XAF1, LAIR1, SAMD9L, LARP1, MT-ATP6, OSBPL10, RNASET2, CD180, SNRPD3, KPNB1, SPI1, NUMB, BRI3, SAMSN1, ARL11, TRIM5, PHF1, TYMP, NDUFB3, MPHOSPH8, DYNC1LI2, FLI1, ARHGAP15, BCL7A, GLG1, RPL37, CHI3L2, ANP32A, TSC22D4, TRIM22, CYLD, ECHDC1, RSRP1, PSME1, IFRD1, TAOK3, XRRA1, SWAP70, MIDEAS, PRNP, SEPTIN2, AP1G1, MTMR6, ATP5MF, MKNK2, RBM6, BIN1, PRKAG2, CDC40, COX4I1, MIS18BP1, CAP1, VAMP8, MAP4K2, PNOC, RPS6KA1, PLAC8, SEC14L1, HDAC1, TMEM106A, SKAP2, PSMB9, SIT1, SCIMP, YBX1, RAB8A, GABPB1, SLC43A2, MYCBP2, MEF2C, KIAA0040, DNAJC10, NEIL1, RPL32, DCK, SESN3, CBL, EIF4A1, PRPF38B, SPIB, IFI6, CAT, CD19, NRDC, CEBPZ, CCDC6, ARHGDIB, FGD2, ACTR3, PIP4K2A, CMTM6, KMT2E, SIPA1L1, HMGN3, NASP, IFI16, SH3BGRL, MSN, TCF3, RNASEH2C, TAGAP, STAT2, ELL2, PARP9, EIF2S3, GABARAPL1, FDFT1, RPL35A, JUNB, CHD1, ZBTB43, GGNBP2, ZNF106, PDCD10, SEL1L3, ARIH1, RASGRP2, RHOG, PPM1K, WTAP, PHPT1, LTB, AREG, USP7, ME2, ASXL1, KRTCAP2, POU2F2, CIB1, RGS19, HSBP1, DDAH2, BTLA, SEMA7A, ZC3H13, FCRL1, SBDS, HBB, CNN2, HHEX, LSM2, PSMB10, ACAP1, SMIM7, MTIF3, FRYL, TRAPPC10, NCF1, STRAP, EIF4A2, MAML2, TXNIP, NIN, HLA-F, TMA16, SYNRG, IRF7, TUBA1A, ANGPTL1, ZFP36L2, CAPG, DGLUCY, MACF1, CENPC, RPL27, HERC4, NFKBIZ, PSMB8, SNRPA1, TMEM258, TNFRSF13C, NRIP1, STRBP, TTC1, ECHS1, LARS1, ACAP2, ATP6V1G1, FAM111A, UBE2L6, RNF145, RIPOR2, MORC3, TOMM5, ZEB1, DOCK8, PIH1D1, SELL, ZBTB16, SMG1, S1PR4, TSPO, ABCF1, MAVS, TRABD, TRMT13, PLEK, CCNG2, HSD17B4, CDC42SE2, PIK3IP1, RCN2, AIM2, RPL3, NT5C, LSP1, PRDM2, AP1M1, RHOB, SMIM14, PRR13, HERPUD1, SNX3, AGO2, HSPA9, OMA1, NOTCH2, INPP5D, CIRSR, CYCS, GSDMD, PFN1, TBCA, DAPP1, ATP10D, APRT, REL, AKT2, SYPL1, HDAC9, RPS13, GALNT2, BLOC1S1, NDUFB2, VPS28, SIPA1, PLEKHA2, SRGN, TCF4, MECP2, RABEP2, CHST12, CHML, CORO7, DBNL, WHAMM, ANAPC16, FNBP1, SRSF4, FCMR, SMARCE1, HSPB1, LBR, DECR1, EVL, MBP, DUSP2, WSB1, RPL21, CRIP1, YTHDC1, NDUFA11, SNX6, SELENOH, HLA-DMB, ORAI2, CIRBP, IRAG2, MZB1, CDS2, KYNU, ERMN, MT-CO1, TMSB4X, SRRM1, MPEG1, CDK11A, CUTA, RALBP1, RPL4, TRAF3IP3, LY86, GNAS, KRR1, CFL1, CXCR4, SLC15A2, HIVEP1, HIF1A, PHKB, GNPTAB, CASZ1, RBM41, MTMR9, TMBIM4, CPNE1, GLRX, CDKN1A, GNG7, LDLRAD4, HLA-A, RPL27A, CNPY3, DYNLL1, TRAPPC1, CDV3, MTPN, RINL, RFTN1, PCNX4, ZNF281, DDX18, CLIC1, PIK3CD, BCAS4, TLN1, SARAF, TRIM73, IMPDH2, RAPGEF1, NDUFB5, NDUFB10, DDX27, ITGB7, OAS2, TMEM59, TMSB10, EIF1B, ADAM19, CD81, AP1S2, MIDN, SLC25A45, TPT1, GNAI2, RLIM, LCP1, CYTH4, PARVG, DUSP10, SEPTIN6, HLA-DQA1, PCDH9, DPY30, CLK1, FAM177A1, PAX5, SMARCB1, RPS29, ATP6V0E1, ORMDL3, FAM120A, SFPQ, STAT1, MLEC, MRPS18B, RBM8A, LGALS9, RSRC2, UCP2, MEX3C, SELENOK, IL2RG, PHF11, IFIT3, ITGB1, RALGPS2, UBE2J1, MAP3K8, PDHB, ZNF791, S100PBP, CLNS1A, SPTBN1, PPP1R12A, CALHM6, CTSZ, GAPDH, ELF2, H4C3, ADD3, HLA-DRB1, SYAP1, NAMPT, BANF1, RSL24D1, HMBOX1, RANBP2, HSP90AB1, SPOP, AP2S1, CD82, BCL3, PRMT1, KLF9, USP6NL, PRDM4, ADD1, GPBP1, TAF1D, DENND5B, BCL11A, ECH1, TCL1A, MAPKAPK2, ATM, SREK1, IFIT1, CYRIA, ZCCHC7, GM2A, ZRANB2, FCHSD2, ATRX, TMEM154, RARA, ACTB, PLEKHF2, SLBP, CNR2, TMEM63A, MYO1G, PTK2B, LUC7L3, PTPN22, APEX1, CHCHD10, PSIP1, TALDO1, SAT1, NFKBIB, CD46, LYSMD2, HLA-E, SNRNP25, EEF1B2, TGFBR2, RPS26, SMAD3, COPA, EIF5, TNFSF10, ALOX5AP, VOPP1, NFKBID, MZT2A, RIGI, SLC39A10, GNG2, TENT5C, CD24, HMGB2, PPP1R18, PPDPF, MXD4, RASGRP3, PER1, C1GALT1, DHX36, PDCD4, BCL7B, PNKD, CCDC85B, TCP11L2, BRAF, MRNIP, TRIM25, PKIG, DCAF7, TRIM8, THAP5, ARPC3, SUB1, RGPD5, S100A4, KRCC1, MRPS31, POU2AF1, TLE3, ZBTB10, JARID2, CD22, DTX3L, CNTRL, TRIM56, TLE1, NT5C3A, EIF1, SH3BGRL3, RNASEH2B, SUCO, VASP, ABI1, ABRACL, BLNK, RBM3, RNGTT, IFNGR2, AHSA1, BACH1, RSBN1L, CEMIP2, METTL8, ANKZF1, ZNF860, IRF4, TBC1D10C, DYNLRB1, AP2M1, HLA-B, SETBP1, RPL14, SPRY1, KRAS, PDLIM2, CDCA7L, CCDC88A, TGFB1, IFI35, FOS, LY6E, STAG3, ERP29, TSPAN33, PSMA5, DUSP1, YPEL5, APOBEC3G, POLR2G, NOP58, UTRN, SNX8, RFFL, APOBEC3F, TLE5, ZC3H7A, ARHGAP17, PTEN, ANKRD12, CD48, IER2, ZNF397, COMMD3, ATF7IP2, ZNF639, MAP2K7, AHI1, AP1S3, EVI2B, LAMTOR2, JOSD1, HMGB1, PTPN6, NSRP1, SKIL, YWHAH, YBX3, CSNK1D, CCDC50, PARP1, UBTF, CXXC5, FCRLA, SRSF10, PHF14, ACTR2, ATP5PD, SPCS2, ITGB2, PRKCB, POLR1F, RPL9, DDX21, CYBA, NOSIP, NFKB2, H1-10, LBH, BRI3BP, NDUFAF3, RECQL, HCLS1, RNF103, IKZF3, CHMP5, NCKAP1L, ABCG1, GCA, RBM23, MPG, TUBB, EIF5A, TMEM256, KMT2A, PRRC2C, COTL1, DNAJC15, PDE3B, ANXA4, TSC22D3, DEK, GHITM, ADAM28, CD53, OST4, TMOD3, ZFP14, BTN3A1, EZR, CREM, CD83, OAZ1, PPP3CA, PHYKPL, PCMT1, NMI, LTA4H, MX2, ACTG1, UBL5, IRF2BP2, SHMT2, KLF2, FUT8, LRRK2, ZMYND8, IDI1, CD27, ARL6IP4, FCRL2, DDX60L, MANBA, MAPRE2, DNASE1, FNIP1, AFF3, HIP1R, SDCCAG8, CYB561A3, PIGBOS1, SEC61B, OPN3, PRDX3, DOCK10, CD37, NT5DC1, FGR, FAM133B, H3-3B, CYBC1, HSPA8, MAP2K2, UGP2, BST2, OSTF1, ATP5F1D, TMEM120B, CCDC59, ADNP2, INSIG2, UNC93B1, LNPEP, HNRNPUL1, TBC1D9, NEDD8, GIT2, TSPAN13, DBF4, BTG1, FAM3C, IRS2, DHTKD1, HLA-DOB, REX1BD, CCT8, VPS35, ORMDL1, CLTA, IFITM2, RPS6KA5, SERF2, HNRNPA1, ANXA11, RGS2, APBB1IP, CCS, DDX24, RNF5, CD44, SMC6, FERMT3, PIK3AP1, CYSLTR1, IRF9, CHLSN, ARID5A, TBC1D22A, MRPL20, EIF2AK2, YTHDC2, SC5D, HERC2, NDUFA3, SSBP2, UBE2D3, CASP4, CR1, NOP10, MXI1, PLSCR1, ABCB1, CEPT1, SEC62, SHISA5, DAXX, ODC1, EAF2, MGMT, CASP8AP2, ATF4, TPD52, TPI1, ATP5F1E, MRPS34, BIRC2, VSIR, AFF4, JUN, TRADD, LSM10, FCER2, SIN3A, VAV3, GNG5, ANAPC5, ST6GAL1, MRPL52, FOXK1, SORL1, PTPN1, NDUFS7, RABEP1, TRAF4, ERCC1, BRK1, BAZ2A, MAPK1IP1L, CCM2, RNF141, POLR2E, BRD4, METRNL, SSBP4, PLCG2, CRYBG1, GRB2, MALT1, FCGR2B, USP16, NINJ1, EPRS1, TSPYL2, XPO1, NSL1, TTC14, JUND, SLC60A2, GNB2, ABCA1, SAMD9
Column: mmc3.xlsx-FigS5D_-_MIS-C_MYO_vs_MIS-C-B_cells

Paper: PMC8363470 (part 6 of 6)
